Paper: PMC11950375 (part 1 of 2)
Source: Rummagene, which extracts columns of genes from supplementary tables. Genes are given as human symbols even where the study used another organism, and not in the table's order.

Column: 41598_2025_Article_94053.nxml-Table_1-Gene
Genes (11): ICAM5, OGA, EVI5, GPT, IL17RD, BTN1A1, HDGF, CCL19, TNFRSF14, CCDC50, UBLCP1

Column: 41598_2025_94053_MOESM1_ESM.xlsx-S10-Table_S10_Results_of_single-gene_SMR_analysis_on_plasma_proteins_and_rheumatoid_arthritis; 41598_2025_94053_MOESM1_ESM.xlsx-S10-Unnamed_2
Genes (200): GRAP2, HDGF, ADAMTS8, MPO, RABEP1, RET, ACRV1, NT5E, PAICS, NMB, IL10RB, SUSD4, ADAM15, GHR, ATP6V1G2, IL1RN, FCRL2, CD72, TGFBI, IRF3, ITIH4, PPID, CTSD, AIF1, ADAMTS13, HADH, COL6A2, MTHFD1, REXO2, TGFB2, TGFBR3, EPHB6, CASP3, ACP1, LRP4, ENPP6, TNF, PDE4A, CD164, EPHA5, DPP4, CD70, ZYX, FCGR2B, LAP3, ACADVL, IL10, SEMA6A, EVI5, GBP4, FCRL1, TIPE2, C1orf56, BAG3, NSFL1C, MAPKAPK2, PDLIM1, C3, MXRA8, ATRN, ATXN2L, CD248, CD6, CTSH, TARBP2, PCOLCE, HCLS1, CFL2, LXN, PADI4, PILRA, STAMBP, UROD, NPDC1, PROK2, IL2RB, TFRC, ACOT13, RIPK2, GPA33, USP8, TDP1, EFNA1, APOBR, QPCT, NTN1, SLC16A1, PFKFB2, RGMB, SELPLG, DEF6, IGFBP2, B3GNT8, KL, JUND, B3GALT6, ENDOU, SOST, HBQ1, NUDT2, ALB, NQO2, AP2A2, THBS3, CHIT1, FXN, TAGLN2, COMMD1, NFE2, MGLL, AXL, AGER, FAHD1, TEF, GPC5, F11, SUB1, PLXNA1, METAP1D, GRAMD1C, ECE1, B3GAT3, TNFRSF14, PTPRU, TNFRSF9, NMI, SPINT2, FCGR3B, CRAT, KLKB1, SPRED2, PPA2, FDX1, GMPR2, RARRES2, PGP, BCL2L15, CSK, CBL, CD86, CR2, KPNA2, YOD1, CHCHD6, GUK1, CALB1, ST13, IDH1, CD300E, SERPINB1, PMEL, LSP1, THBS1, ARPC1B, MSR1, CHI3L2, ACRBP, EPHA1, OAF, HMBS, PSMB4, HS6ST1, MMP9, CD48, IMMT, TNFAIP3, HIBCH, RNASET2, IL6R, ITGA5, LAG3, CHCHD10, CRYBB1, SERPINA1, IL12RB1, TNFSF14, TCEA2, GOT1, TNFRSF4, HEBP1, CPLX1, RPA2, ALDH2, TREML2, CPNE1, CD40, PDCD1, DLK2, C1QTNF6, STX4, PTPRJ, ICAM3, SEMA4D, PMM1, PADI2, RELT, BRSK2, CDKN1A, PARK7, CTSS

Column: 41598_2025_94053_MOESM1_ESM.xlsx-S11-Table_S11_Results_of_single_-_gene_SMR_analysis_of_plasma_proteins_and_seropositive_rheumatoid_arthritis
Genes (211): GRAP2, EVI5, HMBS, IL2RB, GHR, DTX3L, ZG16B, TNFRSF14, ADAMTS13, TAGLN2, AMN, C1RL, RNASE1, GBP2, YOD1, SIRPG, REXO2, ITGA5, CD72, APOBR, PF4, DBNL, AIF1, ST13, CEBPB, MAPK13, CA5A, IDH1, CD7, IL1R1, STAMBP, TNFRSF6B, COL6A3, DTNB, AKR7A3, SERPINB1, FCGR3B, IL10RB, IL15RA, SPRED2, LSP1, CHI3L2, NFKBIE, FCRL3, RET, C3, FCRL1, IL1RN, CD40, ROBO1, RTN4IP1, PPA2, NTN1, NADK, TNFAIP3, PMM1, PMVK, NT5E, LRP4, AXL, CD79B, AMIGO1, TGFBR3, ACOT13, CTSH, THBS3, OAF, GPC5, VAV3, TREML2, PRDX3, CD86, GRAMD1C, TNFSF14, LXN, ECE1, PAICS, RIPK2, PADI4, GLO1, STX4, TNFAIP6, AGER, OSTN, KPNA2, BRSK2, WWOX, NT5C3A, PEAR1, ATRN, RAB31, GMPR2, TFRC, MGLL, THBS1, FCRL2, ISOC1, HADH, RPA2, PROK2, FCGR2B, CSK, SPINT2, PSMB4, TNF, CIAPIN1, ARPC1B, FCGR2A, CASP3, TEF, TP53, C5, HIBCH, GPA33, SERPINA1, PADI2, IFI16, HPCAL1, MDH1, CTSS, DOK2, PBXIP1, EPHA4, RABEP1, ATP6V1G2, POMGNT2, SORCS2, ZYX, CD48, PTPRJ, C1QTNF6, TGFB2, QPCTL, ENTPD5, CPQ, PDE5A, GUK1, CHCHD10, ICAM3, SUB1, ULK3, ADAM15, CXCL9, PCOLCE, IL6R, IFNAR1, MSR1, DNMBP, PPID, SH2B3, CBL, ARHGAP25, TIPE2, PSMD9, COL28A1, GLB1, PFKFB2, UBE2L6, GMDS, PCSK9, GLRX3, NUCB2, ADAMTS8, RNASET2, AP2A2, SLC16A1, JUND, MINK1, KIAA0319, PARK7, TLR3, CD14, EPHA1, PDE4A, EPHA5, SEMA6A, SEZ6L, CD6, IMMT, QPCT, PMEL, DNPEP, TGFBI, ACADVL, ACRBP, TNFRSF9, SPAG1, TNFRSF11B, TPI1, TOR1AIP1, KL, MXRA8, PTK7, CDKN1A, CD70, PILRA, B4GALT7, CYTL1, FDX1, TCEA2, FAHD1, SH3BGRL2, FCGR3A, PTPRU, UAP1, CPLX1, BCL2L15, FKBPL, RRM2B, SPINT1, IL10

Column: 41598_2025_94053_MOESM1_ESM.xlsx-S11-Unnamed_2
Genes (212): MRC1, SEZ6L, PPID, DTNB, GMPR2, WWOX, ZG16B, PCSK9, EPHA4, DTX3L, CHI3L2, ADAMTS13, PMEL, RPA2, IMMT, EPHA5, COL28A1, TLR3, PEAR1, TPI1, CD48, PTPRJ, CD14, FCGR3B, DNPEP, STAMBP, CDKN1A, IL6R, PBXIP1, GPC5, TNFRSF14, THBS1, DOK2, PADI4, MSR1, DBNL, NUCB2, VAV3, ULK3, BRSK2, COL6A3, GLB1, LSP1, AXL, ICAM3, PDE5A, TNFAIP6, BCL2L15, CD40, UAP1, PMM1, ARPC1B, FAHD1, ACADVL, GHR, FCRL3, IL15RA, SERPINB1, ADAMTS8, GRAMD1C, AKR7A3, C3, GMDS, AGER, SPAG1, FCGR2A, CEBPB, C1RL, CTSS, FCGR3A, DNMBP, TEF, PPA2, YOD1, EVI5, IFI16, SEMA6A, ST13, TNFRSF9, AMN, CD86, TNFAIP3, APOBR, FDX1, TP53, GLRX3, PARK7, CD7, OSTN, CBL, MGLL, RABEP1, IL10, NT5C3A, ECE1, HPCAL1, SUB1, CD72, GPA33, MXRA8, TGFB2, PFKFB2, LXN, SPINT1, RNASE1, IL1R1, PMVK, C5, CD79B, PILRA, CD6, ZYX, IL10RB, TAGLN2, FCRL2, NFKBIE, SLC16A1, SH2B3, TREML2, SORCS2, FCGR2B, AIF1, TIPE2, TNF, KPNA2, EPHA1, QPCTL, PROK2, RRM2B, ADAM15, ACOT13, IL2RB, ISOC1, RNASET2, CPQ, TGFBI, ROBO1, QPCT, AMIGO1, CASP3, PTPRU, SPRED2, ATP6V1G2, KIAA0319, PDE4A, STX4, CD70, RTN4IP1, NT5E, IDH1, ATRN, C1QTNF6, FKBPL, TGFBR3, PADI2, PSMB4, FCRL1, ENTPD5, PRDX3, CSK, UBE2L6, HMBS, PTK7, CPLX1, IL1RN, RET, OAF, IFNAR1, CYTL1, ITGA5, ACRBP, NTN1, RAB31, TCEA2, CA5A, PAICS, REXO2, PCOLCE, SIRPG, CHCHD10, CTSH, PSMD9, MDH1, B4GALT7, SPINT2, GBP2, HADH, GUK1, POMGNT2, PF4, SH3BGRL2, CIAPIN1, HIBCH, TOR1AIP1, GRAP2, ARHGAP25, THBS3, RIPK2, GLO1, KL, MAPK13, CXCL9, LRP4, TNFRSF11B, TFRC, TNFRSF6B, AP2A2, SERPINA1, TNFSF14, NADK, JUND, MINK1

Column: 41598_2025_94053_MOESM1_ESM.xlsx-S12-Table_S12_Results_of_single_-_gene_SMR_analysis_of_plasma_proteins_and_seronegative_rheumatoid_arthritis; 41598_2025_94053_MOESM1_ESM.xlsx-S12-Unnamed_2
Genes (135): C1orf56, UNC5D, PPA2, THBS1, CHI3L2, BAG3, TAGLN2, IL7R, TGFBI, CTRC, REEP4, SMARCA2, NSFL1C, NPDC1, LZTFL1, AKR1C4, MAP3K3, NDE1, YOD1, GXYLT1, LSP1, ERBB3, GHR, TNF, CAPS, TNFSF10, GFRA2, GDF15, IL12RB1, SERPINF1, C4BPA, AMN, PPME1, NCAM2, PMEL, CRABP2, CHIT1, MAN2B2, ADAMTS13, PCOLCE, ST13, IL2RB, PGM2, PDLIM1, LY75, DOK2, TNFSF14, G3BP1, CD40, NCAN, ANXA2, PECR, IL6R, OAF, LRP4, LEAP2, ACP1, ADAM22, PPID, ACOT13, PKD1, MTHFD1, DLK2, PDCD1, KLKB1, VNN1, CD300E, FCRL3, NLGN2, SHISA5, KL, MAPKAPK2, F11, GRN, TNFRSF1A, SNUPN, FST, B3GNT8, SEMA4D, DNAJC17, IL10, EPHB2, FCRL1, CR2, TPP1, CD36, PAICS, TCEA2, PFKFB2, TEF, CD164L2, CRYBB1, CTSS, APOBR, BCAM, SARS2, ALDH2, GDNF, CD55, PLIN3, SLC16A1, AIF1, GZMB, GNAS, PADI4, ATXN2L, NFE2, IL1RN, CASP10, TCTN3, CSK, BRSK2, SEMA6A, GFER, AP2A2, CALCOCO1, TARBP2, BCL2L15, RNASET2, C3, ABO, DNAJA4, PROK2, CBL, SERPINB1, IRF3, CRAT, FCRLB, PTPRJ, LRRC32, FXN, PSMG4, SERPINA1, FKBP7, COL1A1

Column: 41598_2025_94053_MOESM1_ESM.xlsx-S13-Table_S13_Results_of_single-gene_SMR_analysis_of_plasma_proteins_and_juvenile_rheumatoid_arthritis; 41598_2025_94053_MOESM1_ESM.xlsx-S13-Unnamed_2
Genes (110): DUT, BPNT1, SPOCK2, NUDT2, COQ7, CD55, MICALL2, AIF1, TIMM10, MDGA1, SLAMF6, CEACAM19, ROBO1, FCER1A, JUND, TRIM58, PGM2, STX4, SPINK8, INSR, GFRA2, CLEC1B, APOB, EHBP1, CCDC50, RPL14, LDLRAP1, UROS, CCS, C1QTNF6, COMMD1, CA8, CEL, ST6GAL1, TNFRSF6B, COL18A1, BCL10, ADAM22, ABLIM3, CNTN4, MTHFD1, BCAM, GSR, CXCL9, IQGAP2, SEZ6L, MCL1, STARD5, TCN1, SUB1, SDF2L1, TFRC, BAMBI, FCN1, PTPN7, SORBS1, PZP, IL10RA, TAGLN, IL18BP, CTSH, CD164, TNFRSF21, STX8, ECM1, C2orf69, SLAMF7, PTGDS, PPA1, CTSD, CYTL1, BTNL8, SIRPA, RGMA, LGALS8, QPCT, PPME1, CD59, ECE1, PRKAR2A, PGLYRP2, HEXIM2, NADK, RETN, TNFSF8, ATXN3, IGHMBP2, ASAH2, DMKN, HS6ST1, APOA2, ALCAM, BTC, LUZP2, CD1C, LRP4, UBE2F, PFKFB2, ITGAM, NELL2, IST1, PPA2, PTK7, CD14, CSRP1, PPIH, CD28, TXNDC12, DCTD, VNN2

Column: 41598_2025_94053_MOESM1_ESM.xlsx-S14-Table_S14_Results_of_single-gene_SMR_analysis_of_plasma_proteins_and_Crohn_s_disease-related_arthritis; 41598_2025_94053_MOESM1_ESM.xlsx-S14-Unnamed_2
Genes (89): POMGNT2, ACAA1, FOLH1, GLIPR1, AP1G2, MTR, CCL28, COL28A1, MGP, MGAT1, VCPKMT, PLAUR, GALNT3, PCBD1, TGFA, F2R, FUT8, BAG3, CHMP2B, AKR1C4, KCNAB2, NADK, TNR, AMPD3, SNX8, RSPO1, MRC2, MIF, ECHS1, SEMA6A, PNP, SEMA7A, LGALS3BP, MCEE, CLEC7A, ENPP2, MAN2B2, ADAM23, PTPRC, GATM, ARG1, AGRN, ISLR2, GZMM, ANXA5, SLA2, C1orf198, NUDT1, TNF, ALDH3B1, NCF2, RNASE3, NID1, OLR1, RAB6B, LTA, ANXA1, PDLIM1, CLEC5A, MST1, KHK, FKBP1B, OSCAR, C5, RBKS, DNAJB6, CTSV, PLG, KIAA0319, SERPINA5, LGALS4, CALB1, SPESP1, CHMP1A, SLAMF1, NMRAL1, CSGALNACT2, HAVCR2, CRIPTO, SDHB, CA2, PZP, CCDC134, EVA1C, NMB, DCXR, PFKM, TMEM106B, CR1

Column: 41598_2025_94053_MOESM1_ESM.xlsx-S15-Table_S15_Results_of_single-gene_SMR_analysis_of_plasma_proteins_and_ulcerative_colitis-related_arthritis
Genes (126): KRT1, RGMA, TPR, CD302, GNMT, STAMBP, MYO6, CXCL16, KPNA2, ENTPD5, FCGR3B, EIF5, MAPKAPK2, NCR1, TNFSF15, LAG3, TMEM106A, AGRN, LRRTM4, LGALS3, TES, TXNDC15, ADAM15, FCRL1, CTSB, TDP1, TMEM132D, BLMH, SERPINH1, ADD1, SPINK8, PSTPIP2, EGF, PMM1, CPPED1, PLOD2, PARD3, BIN1, NUDT2, NLGN2, LGALS4, ERAP2, CR1, SPRED2, LZTFL1, CD164, CCL8, TACSTD2, CEP112, SUGP1, ANXA2, ITGAV, C1QA, CCL25, IL12RB1, ITGB2, B4GALT6, SPP1, KRT5, PEX14, EBAG9, MMP8, FXN, ORM1, SEZ6L, CROT, MTHFSD, CLC, CRIPTO, NRP1, YWHAB, IL18, CSTB, SIGLEC14, CSF2RB, IMPA1, HBQ1, IGSF8, CREG1, FOXO1, MCEE, TNFRSF17, CTSH, DECR2, GAS6, CST1, TEF, SERPINB8, IRF3, GRPEL1, STAT3, ANXA1, NAGK, IL10, SAMD9L, SUB1, ITIH3, CEP152, GOT1, PROS1, ERAP1, ARRB1, FAM3B, FGF23, KHK, RPIA, UROD, NOTCH2, RNF149, SERPINE2, RET, VAT1, RABGAP1L, LRRFIP1, IFNGR1, IFNG, RNF43, GFAP, GLRX, MTR, EXTL1, PPIE, MAPRE1, SYK, MAP3K3, SERPINE1

Column: 41598_2025_94053_MOESM1_ESM.xlsx-S15-Unnamed_2
Genes (127): UROD, KRT5, GAS6, ADD1, IL12RB1, ERAP2, ADAM15, IMPA1, SUGP1, PNLIPRP2, CST1, GNMT, ANXA2, NRP1, PSTPIP2, CXCL16, TNFRSF17, C1QA, TES, TXNDC15, RNF149, TPR, ARRB1, CREG1, SERPINE1, FCRL1, CEP112, FAM3B, PPIE, CTSH, ITGAV, EBAG9, TMEM132D, FGF23, CCL25, KPNA2, CSF2RB, TACSTD2, ORM1, HBQ1, PROS1, CROT, TMEM106A, SAMD9L, ANXA1, TNFSF15, TDP1, STAMBP, LGALS4, CCL8, FXN, RPIA, SEZ6L, B4GALT6, MTHFSD, CLC, AGRN, RGMA, LRRTM4, RABGAP1L, FCGR3B, SERPINH1, DECR2, MYO6, RET, MAP3K3, LGALS3, IFNGR1, VAT1, STAT3, CPPED1, FOXO1, GOT1, MAPKAPK2, LZTFL1, CD164, LAG3, YWHAB, NUDT2, CR1, MTR, GRPEL1, BLMH, KRT1, NCR1, MAPRE1, SERPINB8, CTSB, GFAP, ITGB2, IFNG, SERPINE2, NAGK, NLGN2, RNF43, EXTL1, CEP152, PLOD2, EGF, PEX14, SIGLEC14, LRRFIP1, ERAP1, NOTCH2, MMP8, EIF5, IGSF8, MCEE, SUB1, GLRX, TEF, SPINK8, ITIH3, SYK, PARD3, IL10, SPRED2, SPP1, CD302, CRIPTO, PMM1, BIN1, IRF3, IL18, CSTB, ENTPD5, KHK

Column: 41598_2025_94053_MOESM1_ESM.xlsx-S16-Table_S16_Results_of_single-gene_SMR_analysis_of_plasma_proteins_and_multiple_sclerosis-related_arthritis
Genes (152): ATF6B, SERPINB1, HSD17B14, TNFRSF14, STAMBPL1, MFGE8, NCAM2, STAT3, TNFSF8, FOLH1, UROD, ANXA5, GALNT7, PRSS22, EVI5, CCDC80, MCL1, HLA-DRA, SYK, CD7, KCNAB2, GSTO1, AGER, HHIP, CD58, TYMP, NFKB1, COL6A3, CPQ, CNTN3, FUOM, SLC4A1, VCAM1, SERPINH1, CD83, LTB, PYGL, TNR, CA8, HABP4, CD160, YOD1, PHACTR2, APOL1, ASL, RBPMS2, SELPLG, NT5E, FCRL5, AIF1, ADH5, C1RL, MATN2, HCLS1, APRT, CSGALNACT2, RNPEP, CD84, SUSD2, PCOLCE, HPCAL1, CYB5A, MANF, CHST9, MGAT1, RRM1, PLAUR, FKBP1B, CD79B, APMAP, ANGPT2, SMPD1, TGFBI, RPN1, CLEC12A, C1orf56, TNF, PCBD1, IFIT3, HMBS, DTX3, ADAM8, ATOX1, GFER, ERP44, DPP4, PDLIM1, FGFBP3, IFNGR2, DSC2, MOCS2, ARHGAP25, NUCB1, TIMD4, DOK2, GSTT2B, FKBP4, SESTD1, CNTNAP4, TAPBP, EIF2B1, PLD3, UROS, TMEM106A, CYB5D2, FAM20A, NPL, IL17RA, APLP2, ZFYVE19, DYNLL2, SERPINF2, MITD1, NT5C2, ERMAP, KLRB1, RNASE6, GLRX, KRT5, LDLR, DNAJB9, CHI3L1, TIGIT, PDCD5, EHBP1, FAM13A, PFKFB2, STX8, CA2, GLB1, CRELD1, MTRF1L, PLCG2, NPDC1, ITGB7, IL10RB, ATP6V1G2, PRDX5, ALDH1A1, TRIO, SCARA5, THOP1, FGFBP2, FOLR2, AMY2B, C4BPB, SGK3, QDPR, NAGPA, LDLRAP1, PROK2, ATF6

Column: 41598_2025_94053_MOESM1_ESM.xlsx-S16-Unnamed_2
Genes (153): MATN2, MITD1, CCDC80, PLCG2, ASL, NT5C2, TYMP, DPP4, PDLIM1, C4BPB, PCOLCE, FGFBP2, DYNLL2, MANF, ATF6, RNPEP, APRT, FKBP4, CHI3L1, PRDX5, SERPINB1, GSTT2B, ANGPT2, NUCB1, CD84, YOD1, ITGB7, PHACTR2, CPQ, TNFSF8, SGK3, LTB, FKBP1B, ARHGAP25, AMY2B, THOP1, SESTD1, CD79B, TNF, KLRB1, KRT5, ADH5, HMBS, SERPINF2, FAM13A, DTX3, TRIO, SUSD2, RNASE6, FUOM, PROK2, EVI5, CD58, CHST9, RRM1, ALDH1A1, APLP2, ANXA5, DOK2, MCL1, PCBD1, FCRL5, PYGL, TMEM106A, CD7, AGER, MGAT1, FOLH1, MTRF1L, PRSS22, ATOX1, MOCS2, IL17RA, KCNAB2, QDPR, VCAM1, GALNT7, FAM20A, LDLRAP1, UROD, CNTN3, PDCD5, HSD17B14, GFER, APOL1, FGFBP3, TAPBP, DSC2, CRELD1, CYB5A, GLB1, NAGPA, ERMAP, TIGIT, APMAP, CA2, CLEC12A, ADAM8, GALNT13, LDLR, SLC4A1, EHBP1, AIF1, FOLR2, HCLS1, MFGE8, CSGALNACT2, PLD3, RBPMS2, CA8, TIMD4, UROS, IFNGR2, ATP6V1G2, NPDC1, TGFBI, STX8, PLAUR, CD160, RPN1, GLRX, NT5E, CYB5D2, COL6A3, SMPD1, C1orf56, GSTO1, CNTNAP4, EIF2B1, STAT3, HHIP, HABP4, IL10RB, CD83, ERP44, ATF6B, SELPLG, HPCAL1, NPL, DNAJB9, HLA-DRA, SCARA5, TNR, SERPINH1, SYK, TNFRSF14, NCAM2, C1RL, IFIT3, PFKFB2, STAMBPL1, NFKB1, ZFYVE19

Column: 41598_2025_94053_MOESM1_ESM.xlsx-S17-Table_S17_Results_of_single-gene_SMR_analysis_of_plasma_proteins_and_psoriatic_arthritis
Genes (126): DNAJC27, PLAT, HSPG2, ST6GAL1, GCA, TFF2, ADAMTS4, ADAMTSL2, DNAJB12, CPPED1, IFI16, CAT, TXN, SEMA4D, CD27, GLO1, POR, SPHK1, APOBEC3G, CLIP2, UROD, FOLR2, BCAM, IL18, THBS2, CLEC10A, HSPB1, ACTA2, PCBD1, ACOT13, LCP1, NRBP1, PDE5A, IL10, MPPED2, BOLA1, YWHAB, PLEKHA1, PRDX2, TBCB, IL10RB, FCGR2A, GSTP1, POMC, ARRB1, CLSTN3, TXNDC15, PZP, MVD, NELL1, LMOD1, PTPRF, HDGF, AHSP, WBP2, ABL1, SESTD1, APOA2, RIGI, REXO2, SV2A, G3BP1, CPNE1, ACRBP, FCGR2B, ERAP2, NTM, HBEGF, SPARC, NFU1, NOS2, PRPSAP2, ATOX1, FN1, DPY30, SEMA7A, APRT, CTSS, DCTPP1, ITPKA, SARS2, ITIH3, NUB1, UBLCP1, ICAM3, MAPKAPK2, LYPLAL1, EPHA10, LRRC4B, TAGLN2, MET, IBSP, TFF1, TNF, ESM1, IFNLR1, GOT1, IL1R2, SWAP70, CTSF, CST1, ANGPT2, ATP6V1G2, BACH1, TNFAIP3, COMMD1, NIT1, FOLH1, RWDD1, ICAM5, CRELD1, INPP5B, VEGFA, RTBDN, SKAP1, FGF2, CCDC50, GNMT, TXNL4B, DBI, ACOX1, SERPINB1, NTN1, EDN1, C1QTNF6, ICOSLG

Column: 41598_2025_94053_MOESM1_ESM.xlsx-S17-Unnamed_2
Genes (128): G3BP1, APOBEC3G, ICOSLG, RTBDN, C1QTNF6, ESM1, UBLCP1, EDN1, FCGR2B, INPP5B, NIT1, EPHA10, HSPB1, PLAT, FOLH1, FCGR2A, CPPED1, PRPSAP2, FN1, SPHK1, NTN1, SEMA7A, ST6GAL1, IL18, PTPRF, WBP2, NTM, FGF2, NRBP1, MAPKAPK2, ICAM5, MET, DNAJC27, GALNT13, TBCB, POMC, NOS2, RIGI, IL10, HBEGF, BCAM, SARS2, TFF1, CAT, PCBD1, ARRB1, BOLA1, CLEC10A, SESTD1, GOT1, APRT, AHSP, PDE5A, CRELD1, CCDC50, BACH1, DPY30, SERPINB1, TXNDC15, GSTP1, NUB1, SKAP1, MVD, NFU1, YWHAB, TXNL4B, FOLR2, GNMT, LCP1, TNFAIP3, PLEKHA1, SV2A, SPARC, CST1, ABL1, LMOD1, HDGF, ADAMTSL2, CD27, APOA2, THBS2, GLO1, ANGPT2, ITIH3, TFF2, IL1R2, CPNE1, DBI, ERAP2, TXN, MRC1, LYPLAL1, HSPG2, ACOT13, ITPKA, ATOX1, IBSP, CLIP2, ADAMTS4, IFI16, PZP, NELL1, REXO2, VEGFA, TAGLN2, CLSTN3, TNF, DCTPP1, DNAJB12, COMMD1, GCA, SEMA4D, ACRBP, IFNLR1, PRDX2, ICAM3, RWDD1, IL10RB, CTSF, POR, CTSS, SWAP70, MPPED2, LRRC4B, ACTA2, ATP6V1G2, ACOX1, UROD

Column: 41598_2025_94053_MOESM1_ESM.xlsx-S18-Table_S18_Results_of_single-gene_SMR_analysis_of_plasma_proteins_and_ankylosing_spondylitis
Genes (131): IL1RAP, CD300A, ADAM9, XCL1, CST7, SEZ6L, RNASE3, DNAJC27, NFKB1, DUSP13B, SLC16A1, PCSK7, FKBPL, AMN, MGAT4B, HDHD3, KLK14, OCLN, EPHB4, UPP1, MAPRE2, GAPDH, MDH1, ALDH6A1, KHK, TNFRSF13B, PLOD2, IL10, FOLR3, AIF1, HGFAC, ATXN2L, DCTPP1, MUC16, RAB21, TEC, CD209, ALDH5A1, RAB44, IGFBP6, F11R, EFNA1, ANPEP, SERPINB9, CA13, TLR1, POMGNT2, TYMP, TNFRSF1A, RTN4IP1, JUND, FKBP2, UBE2C, RRAS2, PRKD2, PGF, SNX15, ACE, TPM4, PSAP, CD28, SIRPA, DTX3L, JAG1, EHD3, MGAT4C, FIS1, VAMP8, CASP7, SPINK2, DARS2, UBE2L6, AGER, PMVK, PRDX6, KPNA6, IL6R, FSTL5, PLXNC1, FUCA1, TREML2, LGMN, ITPKA, FLII, KLK1, STX7, FAS, ACTA2, EVI5, GPC5, DCTD, GFER, IL32, CXCL16, CDKN1A, ABO, CD200R1, ERAP1, REG4, IMMT, FABP3, ACOT13, LILRA4, TXNDC15, C1QTNF9, CAMKK1, COMMD1, HBQ1, NFU1, DSC2, NOS3, SPINT2, PROS1, TNF, TIMD4, IFNLR1, SIRPB1, DTYMK, VMO1, BMP1, CD200, NUDCD3, SLIT2, PRKG1, NOTCH2, HADH, NID2, CD22, BCL2, MAPRE1, LMNB1

Column: 41598_2025_94053_MOESM1_ESM.xlsx-S18-Unnamed_2
Genes (133): KPNA6, PSAP, CD28, NID2, NOTCH2, UBE2C, CXCL16, SIRPB1, FAS, IL32, AMN, ADAM9, UBE2L6, VAMP8, EFNA1, FKBPL, IL6R, TIMD4, VMO1, CST7, EVI5, DCTPP1, PGF, IL1RAP, SLC16A1, REG4, TPM4, CASP7, SEZ6L, STX7, GPIHBP1, ANPEP, JAG1, BMP1, NUDCD3, PRKD2, CDKN1A, FIS1, MDH1, HBQ1, SNX15, MAPRE2, COMMD1, CD209, OCLN, AGER, GFER, LILRA4, HDHD3, AIF1, SPINT2, PLOD2, RNASE3, MGAT4C, FUCA1, ALDH6A1, RRAS2, POMGNT2, DTX3L, TNFRSF13B, RAB44, TNFRSF1A, NFKB1, EPHB4, F11R, PROS1, CA13, ACTA2, ACE, ATXN2L, DSC2, JUND, HGFAC, FSTL5, TNF, TREML2, CD200, NFU1, CAMKK1, DTYMK, CD200R1, PLXNC1, UPP1, KLK14, ITPKA, C1QTNF9, ERAP1, RTN4IP1, BCL2, FABP3, FOLR3, FKBP2, TYMP, TEC, PRKG1, DCTD, SPINK2, FLII, ABO, IGFBP6, SIRPA, NOS3, MAPRE1, MUC16, KHK, ALDH5A1, RAB21, GAPDH, PRDX6, EHD3, CD22, MGAT4B, IFNLR1, IMMT, GPC5, CD300A, LGMN, MRC1, TLR1, DUSP13B, DARS2, HADH, KLK1, SERPINB9, DNAJC27, XCL1, LMNB1, IL10, SLIT2, PCSK7, TXNDC15, ACOT13, PMVK
